Paper: PMC7526497
Source: Rummagene, which extracts columns of genes from supplementary tables. Genes are given as human symbols even where the study used another organism, and not in the table's order.

Column: JEM_20191688_TableS2.xlsx-Supplemental_Table_2-Supplemental_Table_2_List_of_ZBTB24-regulated_genes_identified_by_RNA-seq
Caption: (false discovery rate < 0.05), of which 90 were up-regulated and 68 were down-regulated (**Table S2**)  lists ZBTB24-regulated genes identified by RNA sequencing  Click here for additional data file
Genes (108): CYFIP2, LIX1, CREG2, ALDH5A1, CYLD, INSM2, PPL, RNF144A, PCLO, HSD11B1L, ESPNL, RPS27L, DSTYK, FOCAD, NUPR1, ATP8A2, RECK, HMOX1, RPL36, TRAK2, ZBTB24, STK33, TMX1, EMP3, ENOPH1, THSD4, DNAJC15, RPRD1A, FZD5, GPCPD1, LINGO1, CRYL1, SULF2, TNFRSF10B, CBX6, OSBPL1A, DCLK1, ST6GALNAC6, MFSD6, EFNA1, ATL1, SPATA18, ADIPOR2, COLGALT2, BASP1, PDXP, ACTA2, CMBL, RSPH3, HHAT, ZC3H6, GPRASP2, ACADL, TOMM34, GARIN5A, SPTLC1, CDHR1, PPT2, FRY, PHLDB3, JUND, SACK1B, NPNT, LHX8, TMEM245, RNF103, CUX1, ARMH4, WDR31, NCR3LG1, SNTB1, SAT1, CXCR4, KRT8, PLXDC2, COL6A1, LRRC4, KIAA1191, KIAA1549L, C1QL4, ZMAT3, ICA1, FRMPD2, TSC22D3, NEXMIF, MEOX1, QSOX1, ERICH5, INPP5D, NELL2, PHLDA3, ICA1L, SHISA2, STXBP6, SNAP91, SLC6A6, APBA1, RBM47, PANX1, ADCYAP1R1, ZNF506, EIF1AX, SALL1, ENC1, RPS6KA2, ZNF853, DEPP1, PPFIA4

Column: JEM_20191688_TableS2.xlsx-Supplemental_Table_2-Unnamed_1
Caption: (false discovery rate < 0.05), of which 90 were up-regulated and 68 were down-regulated (**Table S2**)  lists ZBTB24-regulated genes identified by RNA sequencing  Click here for additional data file
Genes (109): SAT1, PPT2, TOMM34, TSC22D3, DEPP1, SLC6A6, HSD11B1L, COLGALT2, ZMAT3, RNF144A, ZBTB24, PANX1, CMBL, SHISA2, TRAK2, COL6A1, WDR31, CDHR1, TMX1, PPFIA4, STK33, RPL36, RPS27L, EIF1AX, PPL, MFSD6, OSBPL1A, PDXP, SNTB1, TMEM245, CBX6, SNAP91, LRRC4, KIAA1191, FOCAD, CRYL1, NEXMIF, CUX1, SPATA18, RECK, QSOX1, GPCPD1, CYLD, EFNA1, ATP8A2, SULF2, SPTLC1, RPS6KA2, SALL1, INSM2, ZC3H6, ACADL, FZD5, NUPR1, ATL1, PHLDB3, CXCR4, KRT8, APBA1, STXBP6, ADIPOR2, TNFRSF10B, INPP5D, CYFIP2, NELL2, ICA1, SACK1B, GPRASP2, PLXDC2, EMP3, ADCYAP1R1, RBM47, JUND, PCLO, LINGO1, THSD4, ZNF853, HMOX1, GARIN5A, FRY, HHAT, ARMH4, DSTYK, NPNT, BASP1, DNAJC15, ZNF506, KIAA1549L, DCLK1, C1QL4, PHLDA3, MEOX1, FRMPD2, NCR3LG1, LHX8, RNF103, LIX1, ICA1L, RPRD1A, ACTA2, ENOPH1, RSPH3, ERICH5, CREG2, ST6GALNAC6, ALDH5A1, PRDX1, ESPNL, ENC1

Column: JEM_20191688_TableS3.xlsx-proteinGroups-Unnamed_1
Caption: Our screen identified 110 proteins that were at least fourfold enriched over control cells (**Table S3**)  lists proteins identified as ZBTB24 interactors by SILAC MS, ordered by H/L  Click here for additional data file
Genes (308): RPS16, FBXO22, RBM12B, ZNF22, MRPL49, RSL1D1, RBM34, RPS27, H1-10, DHX30, RPL35, IMPDH2, RPL23, RMDN3, RPL23A, RPS11, RPL36, PSMD2, RPL17, RPS21, BAG2, SHCBP1, HSPA8, MRPS11, GAPDH, KRT9, RPL24, CAPZB, HSPH1, MACROH2A2, MRPL38, LANCL2, DAP3, TRA2A, HSPA5, MRPS18B, HNRNPA2B1, RPL37, PRDX1, SERBP1, RPL5, EEF2, NOL10, NIP7, GTPBP4, PGAM5, TUBB4B, DDX47, KRT2, RPL10, HP1BP3, SET, H1-0, ERH, RPL11, PKM, MCM3, TUBB2A, DDX5, RPS5, RPL15, PTBP1, HNRNPUL1, MRPS31, RPL37A, RPS9, YWHAQ, SRSF1, MRPL15, MRPS17, RPLP2, DOCK6, NES, FARSB, KPNB1, H1-1, FXR1, RPL30, RALY, CKAP4, RPL18A, MRPS22, PPP6R3, FN3KRP, RPL36AL, PARP1, DNAJA1, RPS28, PCBP1, LMNA, YTHDC1, RBM39, FLNC, PPP2R1A, HSPA9, ERAL1, BAZ1B, MRPL47, RPS12, MCM5, DDX17, FTSJ3, IPO7, CBX5, EIF4A3, STRAP, PWP1, HSPB1, IPO5, PRMT5, RPS3, PLOD1, KRT18, TSPYL2, RPS6, RPL19, LRP1, SNRPA1, CLTC, RPL18, RPL9, CCT8, RPS3A, VIM, WDR77, KRT14, RPS15A, KRT1, RPS2, PPIA, TRA2B, MRPS12, MRPL21, MATR3, HNRNPU, SLC25A1, WDR18, MRPS6, CTPS1, PNN, RPL27, MACROH2A1, NPM1, CRKL, DDX21, SRSF9, OPA1, EEF1B2, KRT10, ERP44, USP5, MRPS14, DHRS2, DOCK7, ATP5F1C, POP1, DHX57, KRI1, MRPS21, MRPL43, RPS25, RPS20, TUBB, TRIM58, PLOD3, SRSF10, YBX3, MRPS25, EIF3L, HNRNPA3, EIF3D, ANKS3, RPL32, MRPS27, MRPS15, RPL14, MRPS35, RPS23, RPL8, DHX15, RPL34, RPL10A, BCLAF1, YBX1, DDB1, PNO1, MTA2, SRP68, RNH1, RPL7L1, FBL, RPS14, MRPS23, PTCD3, HNRNPM, DHX9, NOP58, CFL1, HAT1, DDX54, BYSL, LTV1, MRPS9, MYH9, RPS8, OSBPL3, RPL6, PHB2, NIFK, MOV10, HRNR, RPL12, RCN2, MRPS26, RBM8A, ANKRD52, RPL31, G6PD, EIF3B, SLC25A6, RPL21, RPL4, RPL27A, LARP1, RPS13, VDAC2, ZBTB24, BEND3, MAGEA1, SRP72, MRPL13, HNRNPK, FLNA, RPS18, APOBEC3B, GADD45GIP1, EBNA1BP2, USP9X, RPL29, AATF, CAPZA1, MRPL58, TSR1, RACK1, DNAJC9, RPL7, PLEC, NUCLEOLIN, TXN, NAT10, MRPL19, RIOX2, PFN2, GNL3, SLC25A3, KHDRBS1, ANKRD28, NOC3L, RPS7, RPL38, CBX3, RPL35A, MRPS5, RPS19, NOP2, FASN, RPL3, MRPL50, SMARCA5, MAGEB2, MRPS34, COLGALT1, CCT2, HDAC6, RPL7A, PALLD, MRPS7, MRPL37, HNRNPF, MTMR4, H4C1, MRPS33, PDIA6, RRP12, RPS24, SIRT1, BRIX1, RPL13, RPS15, CSRP2, PUM3, NOB1, RRS1, CSTB, EIF6, ZBTB11, DDHD1, SRSF5, RPL28, CAD, EIF3F, NOP16, MRPS2, THRAP3, POLR2C, MRPS24, MRPS10, UBE2O

Column: JEM_20191688_TableS4.xlsx-proteinGroups-Unnamed_1
Caption: proteins that were at least twofold enriched over control cells (Fig. 3 B and **Table S4**)  lists proteins identified as PARP1 interactors by SILAC MS, ordered by H/L  Click here for additional data file
Genes (86): PNKP, PRDX1, RPS2, KRT2, HSPA8, NUCLEOLIN, HDAC6, XRCC1, RPL38, RPL15, ERP44, HSPA5, PPIA, MVP, PHB1, FLNC, RPS18, RPS23, RPS25, SNRPA1, RPL21, CRKL, H1-0, KRT1, PARP1, VIM, LGALS1, CSTB, RPL28, RPLP2, ZBTB24, RPS6, TXN, HRNR, KRT5, HNRNPK, POLB, MCM3, PFN2, GAPDH, RPS8, PKM, RPS3, RPS15A, RPS20, RPL23A, LIG3, RPLP0, RPS16, IMPDH2, RPS19, DDX5, RPL13, LANCL1, DDX17, MACROH2A1, KRT9, CTPS1, RPL6, HSPD1, RPL23, HNRNPC, HNRNPU, RPL7, FN3KRP, RPL12, RPL8, CSRP2, H4C1, RACK1, KRT14, RPL14, RPS9, RPS13, CLTC, RPL7A, PHB2, RPL34, NPM1, RPL27, KRT10, FARSB, RPL4, HSPB1, RPS3A, RPL27A
